Paper: PMC8692775
Gene lists read by software from the paper's tables and supplementary files (Rummagene). Names were converted to human gene symbols, whatever the organism studied; row order is not kept.

Column: Table1.DOCX-0-Gene_name
Caption: Click here for additional data file
Genes (5): MPDZ, TYRP1, NFIB, PTPRD, LURAP1L

Column: Table7.XLSX-Table_S7-Table_S7_All_transcription_factors_predicted_results_of_TYR_gene_promoter
Caption: Click here for additional data file
Genes (698): PBX2, CDX2, POU1F1, E2F4, LIN9, HNF4A, ZNF713, GFI1B, FOXK1, KMT2B, SOX1, TRIM24, BCL11A, RELA, TBXT, HOXA5, ZNF32, GTF3A, INSM1, OTX2, NFIC, PHOX2B, GSC, TBX10, ASCL1, SOX7, HOXA13, SUMO2, MRE11, ATF1, DUX4, SNAI2, CREB1, BCL3, THAP1, FOXO4, TAF3, SIX1, PRDM14, NPAT, ZNF384, SMARCC2, HDAC3, RFX5, ZBTB33, TBX21, THRB, NR0B1, BPTF, MBD3, PGR, ICE2, BACH1, TFAP2A, GCM2, NFYB, EGR2, TBX20, E2F8, ZNF691, HSF2, ZIC2, KLF16, RUNX2, BARX2, FOXD3, SMC3, TLX3, SCRT2, FOXG1, FOXF1, GTF2B, JUN, L3MBTL2, HDAC1, NFAT5, NCOR2, ONECUT2, HOXC12, TF, NOBOX, FOXO3, TCF7, GRHL2, TFEB, NEUROD4, OSR1, NR2E3, TFCP2, FOXP2, PAX5, LMNB1, ZBTB7B, SOX30, TTF1, MITF, FOXQ1, VDR, ARID3A, EGR1, HOXC5, NFIB, KLF13, MSX1, GATA1, SPDEF, SMAD2, CTCFL, ZBTB12, SIX5, BTAF1, MIXL1, SUMO1, CEBPA, HMGN3, IKZF4, ETV4, ETV1, ONECUT3, ONECUT1, TCF12, ZNF76, TFEC, POU4F1, ZBTB10, ZBTB7C, BATF, HOXC9, KDM5B, SOX3, ZNF281, NR2E1, PROP1, RFX3, ETV2, POU2F2, PRKDC, RAD21, USF1, EGLN2, REL, UNCX, ARX, TGIF1, BRD4, ZNF217, TTF2, IRF2, HIC2, CEBPZ, HMX2, GFI1, PTEN, SMAD1, PRRX2, RUNX1, FOXH1, TBX19, GLI1, HOXB4, CDC5L, RAX, HOXC8, PAX8, PITX2, POU3F3, ERG, HLX, PCGF2, ZFP42, BMI1, ZMIZ1, ZFX, FOXN3, RBPJ, HOXD1, TEAD4, NKX6-1, FOXL2, PITX1, SPIC, NHLH1, HOXA9, CDK8, HOXD12, RUNX3, NFATC3, EP300, ICE1, FLI1, ETV6, MESP1, SAP30, SUPT20H, EBF1, HOXA10, RREB1, SHOX2, HOXC11, TCF3, GATA5, PML, RNF2, RB1, ATF4, ARID3B, TBX5, DDX5, POU6F1, SOX10, TFDP1, HNF1A, THAP11, HMG20B, PDX1, ATF5, FOXM1, HDAC6, SOX11, AIRE, EED, TBX3, HES1, EMX2, TBX2, ATOH7, DUXA, HOXA4, HDX, NFYC, JUNB, NKX2-1, VTN, TFAP4, SOX17, ESX1, ELK1, NR3C2, HOXD8, KLF9, KLF11, FEZF1, PPARA, NRL, MAFK, OTP, NF1, YBX2, BHLHE23, LHX5, POU5F1, HCFC1, FERD3L, ELL2, ELF1, ZNF92, CEBPD, RBL2, BCOR, SREBF1, NKX2-8, FOXP1, FOXA2, ZNF250, CHD7, NR1H3, NSD2, HOXD13, DDIT3, CBX3, TWIST2, IRF9, RFX1, NR2F1, MEF2D, NKX3-1, SRY, NFYA, KLF3, FOXI1, TCF7L1, POU4F2, MAX, FOXJ1, SATB1, TOP1, NANOGP8, NR2F6, DLX6, NFE2L2, GBX2, YBX1, ELK4, RBCK1, XBP1, MTF1, CREBBP, TAL1, THRA, LMO2, ETV7, POU3F2, TCF7L2, ESR2, POLR3A, CLOCK, RHOXF1, MAZ, MEIS1, ELF3, MAF, NR1H2, MAFF, TCF15, BRD3, MLXIPL, ALX3, PRDM4, IRF4, MEIS2, SPI1, SMAD4, OTX1, HOXB3, QRSL1, HMGA1, SP4, SREBF2, ELK3, NKX3-2, NFATC4, HIRA, TCF4, FOXC2, ETS1, PRAME, CBFB, GSX1, EOMES, EHF, HIC1, JUND, CEBPB, TBX22, BCL6, HOXB8, TFAP2C, ZNF711, KLF8, CDK7, MYF6, ZNF350, FOXL1, GRHL3, LCOR, KAT5, ZBTB6, ZSCAN16, NFE2L1, PITX3, ESR1, HOXC13, MXI1, GLYR1, ZNF232, HEY1, HSF1, PKNOX2, HOXC6, SIN3A, IRX4, LEF1, EPOP, BRD2, PURA, STAT5B, YY1, ZIC5, FGF9, MAFB, KDM1A, DMBX1, PIAS1, RCOR1, ELF2, GSC2, CDK9, E2F5, NFIX, CENPA, TLX1, NIPBL, ESRRA, SCRT1, NEUROD1, GUCY2D, ALX1, NRF1, STAT4, PRDM1, ID2, DBP, TRIM28, ZNF280D, KLF5, MYH11, TGIF2LY, ISL2, SMARCC1, KLF15, DLX4, STAG1, WT1, GTF3C2, DRGX, TP73, FUBP1, HOXD3, VEZF1, ERMAP, LBX1, E2F1, GSX2, FOSB, HIF1A, SRF, LIN54, TGIF2, HOXA6, DMRT2, OSR2, NEUROG3, MNX1, HOXA11, ELF5, TBX15, TFF1, NR2C1, CEBPG, ETV5, VSX1, PLAG1, GATA2, NFE2, ZKSCAN4, EMX1, LYL1, TEAD1, ATF3, PAX7, KLF1, FOXC1, ETS2, GTF2I, STAT1, ARRB1, FOXD1, SMARCA4, SUZ12, NFATC1, E2F6, NFKB2, REST, SNAI3, HOXC10, CTF1, LTF, SMARCB1, ZBTB3, RXRA, KLF6, PPARG, SIX3, EWSR1, CTBP2, BACH2, SETDB1, HOXB13, ZNF274, FOXA3, POU3F4, HMBOX1, CBX4, FOXJ2, NFKB1, HOXB1, ZNF148, ZNF35, STAT2, MEOX2, CIC, MYOG, MEIS3, CEBPE, HESX1, STAT6, COL11A2, BHLHE40, RUNX1T1, KLF4, CCNT2, ISL1, GLI3, MEF2C, RARG, FOS, ALX4, GMEB2, GMEB1, LMX1A, SOX12, SOX2, IRF8, ZC3H8, BARHL1, MAFA, GATA4, NR2C2, HOXA3, NR1D1, MED1, CBX1, EPAS1, HMX3, SOX14, SIX4, POLR2A, PBX1, ZNF219, ZIC1, TCF21, HOXB9, NR1H4, NR4A2, TGIF2LX, HDAC2, DPRX, STAT3, USF2, IKZF1, SOX15, UBP1, HMGA2, TBL1XR1, PBX3, PAX6, SP1, ZBTB17, FOXP4, ESRRG, LBX2, MYOD1, GATA6, SOAT1, ZEB1, LHX2, SOX18, TBP, GABPA, ZFHX3, BHLHE41, ARNT, ASCL2, ZNF143, BARX1, AEBP2, FOXO1, NR1I3, NR4A3, MYBL2, SPIB, IRF7, NR2F2, REPIN1, HOXA1, TBR1, SNAI1, NKX2-2, MZF1, GRHL1, KDM5A, FOXF2, CTCF, PKNOX1, HOXD9, HHEX, PALB2, RARA, SALL4, MYEF2, SOX9, HNF1B, PAX3, SP2, NHLH2, MTA3, CPEB1, SMAD3, MECP2, ISX, CIITA, ZIC3, MSX2, FOXK2, STAT5A, ZKSCAN1, HOXD10, SMC1A, PEBP1, HIVEP1, TP53, CDX1, NKX2-3, EZH2, SRC, RELB, LHX8, HOXD11, GATA3, NR3C1, NFATC2, PTF1A, FOXI2, ZBTB18, NR5A2, SIRT6, NKX2-5, UBN1, NR1I2, E2F7, TEF, TFAP2E, TWIST1, HMX1, HOXB7, HOXC4, EZH1, SOX13, RXRG, HOXD4, CUX1, NCOR1, MECOM, SOX8, TP63, HES4, PPARGC1A, FOXJ3, NR1D2, FOXP3, GLIS2, BRCA1, ZNF333, NR6A1, MYC, TEAD3, SOX5, GLIS3, LHX3, TFE3, POU2F1, NANOG, JMJD6, FEV, LMX1B, ATF2, IL6, NOTCH1, MAFG, IRF1, GCM1, ZNF263, TFAP2B, DMRT3, AR, FOSL2, BSX, TBPL2, HIVEP2, FOSL1, RORA, BRD7, GLI2, IRF3, FOXA1, TRIM63, MEF2A, DMRT1, NKX6-3, PHOX2A, IRF5, MYB, RAX2, HNF4G, TAF1, POU4F3, ARNT2, ARID5B

Column: Table8.XLSX-Sheet1-Table_S8_All_transcription_factors_predicted_results_of_TYRP1_gene_promoter
Caption: Click here for additional data file
Genes (676): MAFF, TCF12, MEF2D, ZNF282, TERF2, TBX15, ETV2, EVX1, TCF3, NR3C1, HOXA7, NR2E1, NOBOX, NFYA, HOXB3, EPAS1, REPIN1, NR3C2, FIGLA, TAL1, OTP, BACH2, EBF1, POU3F1, FOXJ1, KLF15, LHX2, MAFG, BHLHE23, NRF1, NR5A2, MGA, FERD3L, NFE2, POU2F1, HIVEP1, RAC3, SP9, VAX1, SMAD1, NFIC, ELF1, ID2, NR2C1, SPIB, IRF5, FOXH1, EPOP, BPTF, FEZF1, HOXB13, LMO2, E2F6, STAT1, IKZF4, ETV5, PITX1, DLX1, ZNF384, CDK7, TP63, ZIC3, PAX5, DMRTA1, EWSR1, CBFB, PALB2, MYBL2, GTF3A, PHOX2B, NKX2-2, PHOX2A, ELK3, RXRA, SOX2, THAP11, SMC1A, POU5F1, ELK4, ERG, FOXP4, GATA4, FOXP2, RFX4, ARID5B, NR0B1, RORC, HSF1, ZIC1, MYBL1, STAT4, CTCF, IRF9, NFATC3, FOXI1, BATF, PIAS1, CCNT2, GTF2I, NR1I2, DMRT1, NFE2L1, ATF6, PPARA, PPARD, ZSCAN4, FOXJ3, ESR2, TBX22, HOXC8, HOXC9, HLX, TBX2, ZSCAN10, HMGN3, SOX30, USF2, HMGA2, TFEC, POU6F1, LHX3, HOXD12, OSR2, HOXC6, TBX10, SREBF2, GCM2, NR6A1, RXRG, CBX4, DDX5, GLIS2, KAT5, INSM1, ZBTB18, PKNOX1, SMAD3, PHF8, TFDP1, NFIA, HCFC1, ZNF713, YY2, FOXP1, HOXB7, NPAT, ETV7, SPI1, MAF, BCL11A, TEF, FEV, GRHL2, VAX2, L3MBTL2, TAF1, HOXB2, FOXO3, HIC2, XBP1, FOXP3, TBP, POU3F3, NCOR2, HOXB8, ZBTB7B, HIC1, TFAP2E, NR2C2, SREBF1, MEIS2, ATF5, ATOH8, CEBPD, FOXI2, LMX1A, NR1D1, CTNNB1, RARG, FOXG1, TBX4, MNX1, CHD7, PRDM1, SOX12, CDX1, SALL4, RBPJ, TEAD4, CEBPZ, RELA, TCF15, UBP1, FOXO6, FGF9, DLX2, TBX21, RARA, MYC, HOXA9, ZNF76, SP1, GLI3, ZNF32, NR1I3, SOX5, CUX1, SOAT1, BRD3, FOXA1, NKX6-1, ALX1, STAT5B, NR1H3, AR, OLIG1, TEAD3, RUNX2, TRIM28, NR1D2, PPARG, POU6F2, NANOG, ZNF274, RUNX3, HOXD1, HDAC6, IKZF1, OLIG3, BCOR, TCF4, NR4A3, ASCL1, RELB, ZNF217, RUNX1, IRF8, ZBTB7A, SRC, TP73, POU2AF1, PPARGC1A, HOXB6, E2F8, LIN54, THAP1, MYRF, TCF7L1, RCOR1, NEUROG3, MYB, GABPA, POU4F1, HOXA1, RAD21, HNF4G, PGR, TRIM24, ERMAP, ZFHX3, ZBTB10, ZBTB33, ERF, KLF13, SOX3, NKX3-1, NKX2-8, TP53, SOX10, HSF4, CDC5L, RAX, EHF, PRDM4, EOMES, PRAME, SOX7, ZBTB17, HOXB1, EGR1, ZNF280D, PLAG1, BRCA1, ARX, MYH11, IRX4, ZBTB47, HESX1, ZNF35, OLIG2, TLX1, IRF1, SCRT2, MEF2A, SP2, TF, NSD2, NR2F6, SETDB1, PATZ1, MTA3, MAX, FOSB, EVX2, HOXA5, SOX4, DMRT3, ZNF740, ALX4, NR1H2, ZNF281, TOP1, TFAP2A, CEBPB, TLX2, UBN1, HOMEZ, FOXN3, VDR, FOXO4, BHLHE41, LEF1, CENPB, NKX2-1, TLX3, SMARCB1, THRA, NKX2-3, BHLHE40, GLIS3, AEBP2, ORC1, LHX9, ZBED6, FOSL2, TFE3, MESP1, TBX5, ZIC5, RARB, EZH2, KDM1A, SNAI2, HOXD13, MAFB, CREB1, BHLHE22, ATF3, SMARCC2, HNF4A, NF1, GMEB2, BARHL1, LHX5, CDK8, GSX1, SOX8, ZBTB6, GCM1, ONECUT1, MEIS1, CEBPE, ELK1, ESRRG, TBX19, NKX6-3, CREBBP, LYL1, ZKSCAN1, TTF2, BHLHA15, HOXD9, MRE11, POLR2A, MXI1, RORA, JUND, GSX2, HSF2, SAP30, EZH1, HOXC5, NFE2L2, SIRT6, TCF7, SPIC, NFIX, GATA5, TFCP2, ARRB1, CDX2, FOXD3, BCL3, SMARCC1, PRRX1, POU3F2, POU2F3, GTF2B, LHX6, BRD2, NOTO, ZMIZ1, OTX2, HOXA13, SUZ12, IRF2, POU2F2, HOXB9, ETS1, ELF5, GATA2, NR2E3, KMT2B, PKNOX2, PBX2, TBX20, POU4F2, TBL1X, SATB1, HAND1, MYEF2, OVOL1, KLF3, TBL1XR1, HOXA10, PAX3, ZNF350, ATF2, HOXC11, GLI2, SNAI1, FOXC1, NRL, E2F7, ARID3A, FOXD1, EMX1, ENO1, NFIB, HDAC3, CPEB1, TGIF2LX, HAND2, CBX1, REL, CENPA, ESR1, ZNF92, SMAD2, MZF1, SPZ1, FOXQ1, BRD4, FOXF1, MTF1, PRDM16, HEY1, LIN9, SRY, DUX4, NR1H4, YY1, NFATC1, NEUROD1, RUNX1T1, SRF, RREB1, KLF4, KLF1, ZBTB4, TOPORS, ZNF410, NOTCH1, PML, CDK9, TCF7L2, CTCFL, HMGA1, REST, DMRTA2, PDX1, TCF21, ESRRB, ZNF263, FLI1, CIC, TRIM63, BCL6, NFIL3, DBP, VSX2, ONECUT2, RFX1, NR4A1, MYF6, NFATC2, THAP12, GTF2IRD1, HES1, KLF9, STAT3, PRKDC, TFAP4, LMNB1, TBXT, HOXA2, HOXD3, TEAD1, UBTF, HDAC2, ALX3, ESRRA, GFI1B, ZBTB3, TFAP2C, USF1, ELF2, SMAD4, NFAT5, ZNF75A, FOXM1, ZNF232, HNF1A, IRF7, POU3F4, NRIP1, SMC3, ICE1, VENTX, BACH1, ARNT, STAG1, FOXA3, GATA1, FOXC2, E2F1, HES2, SOX11, STAT5A, HNF1B, NEUROD4, NCOR1, PTF1A, RFX2, RFX5, ZNF423, VSX1, RNF2, KAT2B, DMRT2, ZC3H8, CTBP2, TBR1, NFKB1, ATOH7, SOX17, SOX1, VEZF1, CIITA, TGIF1, SIX5, STAT2, ICE2, PURA, ZSCAN16, SOX9, ATF1, JUNB, TGIF2, ZFP42, EED, EMX2, FOXA2, SMARCA4, EGR2, BARX2, GATA3, GTF3C2, MED12, IRF3, PRDM14, KLF5, CTF1, NIPBL, HOXA6, TBPL2, ASCL2, NR5A1, HLTF, MEOX1, NR2F1, ELL2, RBCK1, E2F4, HMG20B, DRGX, KAT8, HDAC1, MBD3, QRSL1, MED1, NFYB, HIF1A, PAX6, IRF4, BRD7, SOX14, ZNF148, LBX1, GATA6, SUMO2, MAZ, FOXF2, MYOD1, HOXD10, STAT6, RFX3, FOXJ2, ZNF143, PROP1, HMX1, KDM5B, MEIS3, PITX2, TWIST1, CBX3, KLF7, SUPT20H, CAMTA2, HIRA, NFATC4, PBX3, MITF, SCRT1, SPDEF, BTAF1, SIN3A, POLR3A, FOXO1, SF1, ETV4, ETS2, ETV1, MAFA, GLI1, FOXL1, NR2F2, AIRE, ZEB1, HOXC13, HOXD11, OGT, PLAGL1, CEBPA, JUN, MAFK, FOS, GLYR1, EP300, ZNF219, GMEB1, POU1F1, POU4F3, MEOX2, FOSL1, ELF3, FOXK1, HOXA4, MEF2C, PCGF2, HOXD8, NR4A2, FUBP1, MECOM, HOXA11, PBX1

Column: Table9.DOCX-0-Gene_name_TF
Caption: Click here for additional data file
Genes (5): GSC, MAFA, ARX, FOXF2, OTX1
